Paper: PMC8643223
Source: Rummagene, which extracts columns of genes from supplementary tables. Genes are given as human symbols even where the study used another organism, and not in the table's order.

Column: pgpm-14-1537.nxml--Gene
Caption: the distribution of haplotype among the five ethnic groups was different. As shown in **Table 2**  Composition and Frequency Distribution of Haplotypes of Five NationalitiesCCGGCCHST3CAGAVKORC1AGCCYP1A2GTCCYP2E1
Genes (10): NAT2, DPYD, CHST3, CYP3A4, CYP1A1, CYP1A2, CYP2D6, VKORC1, CYP2C19, CYP2E1

Column: pgpm-14-1537.nxml--Haplotype
Genes (5): S100A8, CYP2E1, VKORC1, CYP1A2, CHST3
